Paper: PMC11913834
Gene lists read by software from the paper's tables and supplementary files (Rummagene). Names were converted to human gene symbols, whatever the organism studied; row order is not kept.

Column: Table2.xlsx-CEBPB_bound_geneset-Gene
Genes (470): RARB, TFE3, C2CD2, ARNT, ACAN, RAB3IP, NHLH1, KRT25, CCND2, TP63, LRP1, P2RY4, STC2, ARPP21, FAM91A1, ABCA6, NFIL3, DCAF6, EPHA7, BNIP3L, HECTD4, EP300, PRDX4, F9, TOP1, SPIB, MOSPD2, SMAD6, SMARCA1, COL25A1, EIF4A2, TOB1, PPM1B, KCNJ2, MTSS1, TRPM1, LMO4, LYPD1, NSD3, ID3, SMARCAD1, RASAL2, STAT3, TRIB1, SERPINA7, PANK3, COXFA4L2, S100PBP, STC1, CASK, BMX, PTGR3, H3-3B, IL23A, PAX8, CAVIN2, SOX5, RFX4, ETV1, KLHL7, LRFN4, ZIC1, S100A8, STK39, TXLNG, S1PR5, KLF5, LEMD2, OTOP3, NEK6, IL27, TAFA1, KPNA3, CYP24A1, UBQLN1, NFATC4, ACVR2A, MIDEAS, ZEB2, CHAC1, TNF, LUZP1, PRDM16, APC, BMF, TNNC2, CACNB2, ETF1, DSC1, IL10, SFTPD, TBC1D10B, RGN, GPX1, SLC25A12, DENND2D, SLC19A3, AKR1D1, SPRED1, MBIP, S100A9, DYRK3, SIRPA, DOCK3, PHLDB1, MAP2K6, FHIT, RGR, FMO2, MRC2, FOXP3, C3, SLC12A1, GEN1, HSP90B1, DLX1, FGA, ELMO3, TBR1, C1orf122, ERF, NFKBIZ, LPO, GPATCH11, HOXC10, IL1RAPL2, ARID1B, ALB, SKIDA1, VIT, H1-2, FRMD5, VAMP3, SARS1, WNT6, SMC6, SFXN4, CLN5, ITK, SMARCA2, NCKAP5, CSDE1, FGB, GPR85, NDRG1, MPPED2, ADAMTS5, PPP1CB, PCDH8, CITED4, WNK2, CDKL5, RNF17, THRA, SOX10, SPAG9, PLCB1, GYG1, SPTLC2, SIAH3, KCNE3, PPARG, NAT9, FCER1G, PIM1, IP6K2, PTPN12, REXO2, EIF4A1, C1QL1, MEOX2, RCAN1, SULF1, PRDX3, CSMD3, SLC38A12, TPM2, EPHB6, RBPMS, CNOT1, IGFBP5, CASS4, DDR2, RAB2A, MAP4K4, PTCH1, KDM4A, PAFAH2, PPL, ERLIN1, GYS1, CUEDC1, METTL9, P2RY1, YIPF7, CLIP1, PDGFC, CSNK1E, SP8, MARVELD1, SLC6A4, MTF2, OPN1LW, MCMBP, TRMT10A, LGALS12, ZNF217, TGFB3, PPP1R3D, UGP2, AP1G1, RAD23B, TBL1Y, TNFSF14, CEPT1, TSHZ2, PTGIR, BDNF, TGIF1, CTNNAL1, NFKBIA, CAPN6, EHF, RPS21, IL1B, FGF14, HNRNPR, RS1, LRRTM3, HOXA5, SLIT3, GPR3, POLG, PRLR, AP1S2, FBXW4, FBXW7, SERTAD4, NOL4L, PDAP1, WDR81, RC3H2, FLOT2, FLVCR2, TTC39B, PDGFRL, BCL11A, TSHZ3, KLHL6, FAP, PHOSPHO1, CPNE4, ANKRD11, SOCS2, P2RY13, FOXP1, FSIP2, HEXIM2, PDCL, PDE3B, TFDP2, ELAVL2, ZBTB18, CCL3, CHRM1, PLA2G4A, STEAP2, TUBB6, ACAA2, PCTP, SLC25A35, CASQ1, KLK9, MTF1, CBX4, SEPHS2, CFL2, PKNOX2, PDE1B, ATP13A4, CHD2, SMIM29, EFNA5, PIK3R1, MITF, ZFYVE9, PER1, AFF3, STEAP4, RRBP1, TBL1X, YRDC, DBH, USP9X, HOXC13, ARHGEF38, ME3, CEP120, WNT10B, SOBP, TSPAN5, PHF21A, TMEM255A, ERBB4, RCOR1, SPRR1B, ATAD2, CHST9, RUVBL2, GABRA3, STRN, GLIPR2, CRIM1, ASGR1, PCDHGC3, LARP7, BNC2, PFN2, SLC7A11, ITGA5, SARNP, ACSL5, PLPP5, FAR1, PDE4D, PRR14L, SERPINF1, FAM217B, CDKN1B, DMD, SBF2, WNT5A, CCNL1, BAHD1, KCNH7, AQP9, NFE2L2, SYNJ1, CEP41, PLCB2, VPS13C, ARF6, MAP3K3, ITPR3, ASCL2, BUD31, ZBTB20, RPA3, ALDOA, CIPC, IMPDH1, HOXC4, SHKBP1, GRM7, ANGPT1, EDN2, RIN3, ZIC4, GLP2R, MBNL1, COL4A3, PHOX2B, G0S2, VCAN, MMP27, JADE2, ARRDC3, ITGA11, PCF11, CP, STX18, DENND4A, PRKCG, PPM1A, RHOB, TAC1, FGF9, LCOR, H2AJ, DDX47, MYH3, C1S, DYRK1A, FIGN, FBXL14, BAZ1A, DUSP1, NLRP3, NADK, RORA, KCNJ13, TUBA1A, MYH4, PLA2G2E, FOXP2, SBSN, PDGFRA, IL38, SYNCRIP, NRP2, CTDSPL2, SMAD1, ESR1, PDGFB, ADGRG3, CITED1, PCDH7, ACLY, PIP5K1A, ECHDC2, JADE3, FABP4, HAVCR1, TMPRSS4, TNFSF13B, GARS1, ALDH1A2, MYO1C, NREP, PBDC1, CACNB1, MED12L, ADRB2, ASAH2, LONRF3, BCL6, MREG, UBE2E2, CDC42EP3, FST, SPRY4, COL4A4, SCYL2, GDPD5, PITX2, MCEMP1, SRPK1, MYH7, DLG2, MAGED2, ERRFI1, FAM53C, DDIT3, MARCKS, ST18, GOT1, LEP, IL19, RGS3, AMTN, PRR15, AAR2, ACE2, H2AZ1, MYRFL, SLC39A13, DCN, TCF12, RAB44, FOXN3, IRF5, CHEK2, MYBPC1, ONECUT2, PRG4, BDKRB1, MAP2K3, PALS2, RBM39, KRT23

Column: Table3.xlsx-UC_gene_order-Gene
Genes (34): FOS, CCL13, ALDH1A2, IL1R2, CCL24, ADAM19, ALOX15, HTRA4, RUFY4, MMP7, PTGES, CES1, CLC, FOSB, APOBEC3A, HAMP, FOLR2, DUSP6, TMEM236, MMP12, KCNJ5, JCHAIN, PADI2, CCL23, ENPP2, NUPR1, ATP6V0D2, BCL2A1, CDH1, CD1E, GIMAP8, CCL17, CD93, MARCO

Column: Table4.xlsx-Sheet1-gene_name
Genes (319): LTBP1, TNFSF14, CCDC9B, ABCG1, CFH, DPEP2, ANKRD33B, APOC1, MARCO, SAMSN1, C1QB, CCL22, AMZ1, LILRA2, IL7R, MMP12, PPBP, CDH1, CD52, FCER1A, P2RY6, GCSAML, EBI3, ADAMTSL4, EGR1, FOSL1, ESAM, RAB33A, PF4, CXCL2, GATA1, SLC2A5, ICAM5, PHACTR1, CD93, PRDM1, UBE2C, PRXL2B, CH25H, CTTNBP2, CAMP, CCL26, RTN4R, RBPMS2, CCR7, TMEM236, COL8A2, NPR1, CXCL10, VTN, PROK2, DUSP6, RGS1, MS4A1, GIMAP8, SDS, CAMK1, ETV5, CRB2, CD1A, RGS18, SESN3, CES1, GUCY1B1, CXCL9, SOX13, PHLDB3, DUSP1, TGFA, ITGB3, LPL, ADAM12, IL1RN, FABP4, IGFBP4, TNFRSF11A, ITGA2B, CD1E, TDRD9, TM4SF19, MANSC4, MMP10, FCGR2A, SLCO5A1, EGFL7, RUFY4, IL1R2, GP5, FSCN1, CCL8, BAMBI, TGFBI, TNFRSF21, IGSF3, MT1H, CXCL3, OCSTAMP, TNFRSF18, IRF4, TNNI2, LRRC8C, TPSAB1, MNMIP1, FPR1, SPRED1, ALK, CBR3, ENHO, HTRA4, TBC1D2, PDCD1LG2, STAB1, TRIM54, DMWD, C1QA, PROC, HRH2, DNASE2B, INHBA, FILIP1L, PIK3IP1, SLIT3, STAC, IL1RAP, PSD3, HS3ST2, CLEC5A, ATP6V0D2, FXYD6, TMT1B, FOXQ1, ATP8B4, ADCY6, IL1B, CLEC6A, PTGDS, TIE1, KLHL6, APOBEC3A, NET1, CHCHD6, SLCO4C1, MAP1A, GPR143, WNT5A, CCRL2, IL17RB, CCND1, CAVIN2, PKN3, MYORG, GPR34, BIRC3, IL6, TOP2A, MKI67, MYADM, BCL2A1, LAMP3, DMPK, CRLF2, LRRC32, SLC26A11, CCL4, HBD, CDC20, ADAMTS14, CYYR1, ALOX5, GPNMB, CD1C, KCP, NCCRP1, TBC1D10C, CD180, CCL4L2, GDF15, SPMIP1, SLC29A1, CD2, PADI2, NMRK2, GALNT18, JCHAIN, TFEB, SNAI3, BIRC7, FOS, CRABP2, CCL2, FOSB, CCL24, CD300LF, FCGR3A, ITGAE, IDO1, EMILIN1, IFITM3, LSR, SLAMF1, PTGES, C1orf115, CTSK, SYT1, EPOP, RAB27B, B3GNT8, C1QC, CCL13, LTA4H, CCL17, GIMAP6, CMTM5, TAL1, EGLN3, CSF1R, PSTPIP2, NR4A3, DHDH, GPD1, LEP, ZNF366, ITGAL, TNFRSF11B, LILRB5, FZD2, CCL15, CD300A, FCGBP, SPATA12, FCRLB, CALHM6, EXOC3L2, CELSR2, C5AR1, THBS1, OLR1, NOXA1, TPX2, CHI3L1, SULF2, ST14, CCL1, H2BC21, PPP1R14A, MMRN1, BHLHE41, SCD5, CD80, MMP7, ANTXR1, MPIG6B, F13A1, NUPR1, MMP1, SLC1A2, ADAM19, SEMA3G, ENPP2, CD24, P2RY12, CD163L1, MARCKSL1, HAMP, MLPH, CXCL5, CLC, DKK2, KCNF1, DUSP5, SULT1C2, SIGLEC15, LAD1, TACSTD2, TIMP3, SARDH, TMEM150C, PIM1, BPI, NDP, MFSD2A, DYRK4, COLEC12, TUBB4A, DMTN, PDLIM1, P2RX7, CD9, CD37, CXCL1, CD1B, KCNJ5, SLC24A3, OLFM2, CYP27A1, RNASE1, ESPNL, PLIN2, PRAM1, DHRS9, TMCC2, HS3ST1, S100A9, SLC44A2, TMEM45B, ST8SIA4, CCL19, ALDH1A2, CCL23, ALOX15, LYPD3, AOAH, GP9, SEMG2, SELP, FOXD4, MMP25, FOLR2, PARM1
